Paper: PMC11017053
Gene lists read by software from the paper's tables and supplementary files (Rummagene). Names were converted to human gene symbols, whatever the organism studied; row order is not kept.

Column: main.nxml-Table_1-Gene
Genes (7): EDNRB, DCT, GAPDH, KITLG, CALML4, PMEL, MLANA
